Paper: PMC6484443
Gene lists read by software from the paper's tables and supplementary files (Rummagene). Names were converted to human gene symbols, whatever the organism studied; row order is not kept.

Column: v1.xml-Table_2-Specificity
Genes (13): CD14, CD163, CD19, CD33, CD34, CD36, FCGR1A, FCGR3B, FUT4, KIT, PTPRC, SDC1, TFRC
